Paper: PMC11275228
Gene lists read by software from the paper's tables and supplementary files (Rummagene). Names were converted to human gene symbols, whatever the organism studied; row order is not kept.

Column: biomedicines-12-01467.nxml-Table_1-CYP_Family
Genes (19): CYP27A1 CYP17A1 CYP26A1 CYP7B1 CYP2C19 CYP46A1 CYP19A1 CYP21A2 CYP7A1 CYP2C9 CYP1A2 CYP24A1 TBXAS1 PPIF CYP2B6 PTGIS CYP2C8 CYP51A1 CYP2D6

Column: biomedicines-12-01467.nxml-Table_1-Subfamily
Genes (14): CYP11A1 CYP24A1 CYP2A6 CYP51A1 CYP27C1 CYP39A1 CYP3A4 CYP19A1 CYP21A2 CYP46A1 PTGIS CYP7A1 CYP1A1 CYP17A1

Column: biomedicines-12-01467.nxml-Table_2-CYP450_Enzyme
Genes (5): CYP17A1 CYP11A1 CYP11B2 CYP21A2 CYP19A1
